Paper: PMC4315702
Gene lists read by software from the paper's tables and supplementary files (Rummagene). Names were converted to human gene symbols, whatever the organism studied; row order is not kept.

Column: v1.xml-Table_1-Unnamed_0
Genes (8): ARHGEF2, FKBP5, HBEGF, IRF1, KLF9, MT1E, PLAU, PPAT
